Source: Rummagene, which extracts columns of genes from supplementary tables. Genes are given as human symbols even where the study used another organism, and not in the table's order.

Genes (15): AXIN2, B2M, CCND1, FOSL1, FZD10, FZD9, JUN, LEF1, MYC, PPARD, PPP2R5C, WNT1, WNT3, WNT7A, WNT8A
Column: v1.xml-Table_1-Gene

Paper: PMC13805042
